Paper: PMC9032369
Gene lists read by software from the paper's tables and supplementary files (Rummagene). Names were converted to human gene symbols, whatever the organism studied; row order is not kept.

Column: pone.0267363.s001.xlsx-Controls-No
Caption: (XLSX)  Click here for additional data file
Genes (14): BBS9, C12orf57, C2, C3, C4A, C5, C6, C7, C9, NUCLEOLIN, PLAC8, POLR3H, SUPT20H, TBL1XR1
